Gene lists read by software from the paper's tables and supplementary files (Rummagene). Names were converted to human gene symbols, whatever the organism studied; row order is not kept.

Genes (84): ABCA1, ACOXL, ANXA6, BCL2L11, C6orf15, CCDC69, CCHCR1, CDSN, CNGA3, COL19A1, COL9A1, DDR1, FAM135A, FAXDC2, FHL2, FLOT1, GALNT10, GM2A, GPR39, GPR45, GPX3, GTF2H4, GTSF1L, HAND1, HLA-C, IER3, IFT52, IL1RN, IL36A, IL36B, IL36G, IL36RN, IL37, IL38, INPP4A, IRGM, JPH2, KCNQ5, KHDC1, KHDC1L, LARP1, LYPD1, MELK, MRPS9, MUC21, MUC22, MUCL3, MYBL2, NCKAP5, NIPSNAP3A, NIPSNAP3B, NKX2-1, NKX2-8, OR13C8, OR13C9, OR13D1, OSER1, PAX5, PAX8, PAX9, PFKP, PITRM1, POU5F1, PSD4, PSORS1C1, PSORS1C2, RIMS1, RNF38, SAP30L, SFTA2, SLC25A21, SLC36A1, SLC36A2, SLC36A3, TCF19, TGFBRAP1, TMEM131, TNIP1, TOX2, TSLIG2, VARS2, VWA3B, ZNF300, ZNG1B
Column: pnas.2207544120.sd05.xlsx-Sheet1-Unnamed_6
Caption: Dataset S05 (XLSX)  Click here for additional data file

Genes (86): ABCA1, ACOXL, ANXA6, BCL2L11, C6orf15, CCDC69, CCHCR1, CDSN, CNGA3, COL19A1, COL9A1, DDR1, FAM135A, FAXDC2, FHL2, FLOT1, GALNT10, GM2A, GPR39, GPR45, GPX3, GTF2H4, GTSF1L, HAND1, HLA-C, IER3, IFT52, IL1RN, IL36A, IL36B, IL36G, IL36RN, IL37, IL38, INPP4A, IRGM, JPH2, KCNQ5, KHDC1, KHDC1L, LARP1, LYPD1, MELK, MRPS9, MUC21, MUC22, MUCL3, MYBL2, NCKAP5, NIPSNAP3A, NIPSNAP3B, NKX2-1, NKX2-8, OR13C2, OR13C5, OR13C8, OR13C9, OR13D1, OSER1, PAX5, PAX8, PAX9, PFKP, PITRM1, POU5F1, PSD4, PSORS1C1, PSORS1C2, RIMS1, RNF38, SAP30L, SFTA2, SLC25A21, SLC36A1, SLC36A2, SLC36A3, TCF19, TGFBRAP1, TMEM131, TNIP1, TOX2, TSLIG2, VARS2, VWA3B, ZNF300, ZNG1B
Column: pnas.2207544120.sd05.xlsx-Sheet1-Unnamed_7
Caption: Dataset S05 (XLSX)  Click here for additional data file

Paper: PMC9910614
